Paper: PMC11761645
Source: Rummagene, which extracts columns of genes from supplementary tables. Genes are given as human symbols even where the study used another organism, and not in the table's order.

Column: antioxidants-14-00096.nxml-Table_3-Identifiers
Genes (45): BEX1, SLC39A14, CBS, USF2, CAV1, ADAM23, MCF2L, STC1, CCT3, USP11, MAP1LC3A, PARP6, PCDHB14, SOX15, TSLIG3A, KIF20A, IL6, PRDX4, PRR5, CUL9, G3BP1, TFAP2C, FXR1, TXN, ATF4, CEMIP, TCF4, CAPRIN2, TSC1, AHCY, SNX5, SMG9, MTDH, COQ10A, TRPV1, TIMM9, CLOCK, HPX, VAMP2, CDO1, CARS1, PPARA, PHGDH, TFR2, SQOR
